Source: Rummagene, which extracts columns of genes from supplementary tables. Genes are given as human symbols even where the study used another organism, and not in the table's order.

Genes (27): AMBP, AMIGO2, ANGPTL4, ARRDC3, BACH1, CA9, CCN2, DHRS2, EID3, FEM1B, FOSL1, HAS2, HMGA2, HTR1B, IGFBP3, IL7R, OR14J1, RELB, REST, RND3, SERPINE2, TIPARP, TM6SF2, TNFRSF10D, XK, ZACN, ZNF121
Column: oncotarget-06-11547-s001.pdf-0-EGR1
Caption: changes of these genes, which detected by quantitative RT-PCR, was similar with microarray analysis (**Supplementary Figure S1**)

Genes (24): CDKN2C, CLN8, COQ10A, CYBRD1, HADH, IDH2, IL17RB, LDOC1, LHPP, MAMLD1, MMAB, NAT14, NRM, PPP1R3E, PSMB10, RAB26, SH3TC1, SLC25A29, SLC67A1, ST6GAL1, TLR3, TMEM37, TP53INP2, XK
Column: oncotarget-06-11547-s001.pdf-0-ATP5G3
Caption: changes of these genes, which detected by quantitative RT-PCR, was similar with microarray analysis (**Supplementary Figure S1**)

Genes (27): ABCB9, ACTA1, ADM, BACH1, CCN1, GABPB1, GADD45A, GAN, GNAO1, HAS3, IER3, JUN, KLF10, KLHL15, LAIR2, LHFPL7, MT1E, OR2F2, RIT1, RLIM, RORC, SENP5, SLC28A3, TFPI2, UGCG, XK, ZBTB21
Column: oncotarget-06-11547-s001.pdf-2-Upregulated
Caption: changes of these genes, which detected by quantitative RT-PCR, was similar with microarray analysis (**Supplementary Figure S1**)

Genes (26): ABCC3, ACCS, AKR1B10, CD70, CD83, CLN8, CNFN, CPZ, CTDSPL, DISP1, FRAT1, HAGHL, LGSN, LPIN1, MTSS1, NTF3, PCK2, PCLAF, POLH, SERPINI1, SLC25A35, SMAD6, SSR1, TMEM14A, VASH1, ZNF428
Column: oncotarget-06-11547-s001.pdf-2-Downregulated_genes_n_63
Caption: changes of these genes, which detected by quantitative RT-PCR, was similar with microarray analysis (**Supplementary Figure S1**)

Genes (28): ACSM1, APOD, ARL5B, ARNT2, CBR4, CCL23, CD14, DNAJC27, FOLR3, GKN2, HHAT, IKZF5, RCOR3, RGS6, SELENOS, SKIL, SOCS2, SOCS4, STC2, SYVN1, TFPI2, TIPARP, TNFAIP3, TXNIP, XK, XRN1, YOD1, ZIC5
Column: oncotarget-06-11547-s001.pdf-4-Upregulated
Caption: changes of these genes, which detected by quantitative RT-PCR, was similar with microarray analysis (**Supplementary Figure S1**)

Genes (30): ACE, ADAMTS16, ASPNAT, BIRC3, BTG1, CLDN1, DNAJB2, DNAJB9, DYRK2, FGFR1OP2, KLLN, KRT34, LIN7C, MT1X, NRAS, NUTM2F, OTUD1, PLEKHF2, PPP1R15A, PRND, RGPD2, SPACDR, TANC2, USP36, XK, ZFP36L2, ZNF100, ZNF483, ZNF579, ZNF780A
Column: oncotarget-06-11547-s001.pdf-6-Upregulated
Caption: changes of these genes, which detected by quantitative RT-PCR, was similar with microarray analysis (**Supplementary Figure S1**)

Genes (31): ABL2, ANKRD12, ATF3, AVIL, CHST11, CITED2, COL8A2, CREBRF, DUSP5, EFNB2, FAHD2A, FGFR1OP2, LAMA4, MAP4K5, NEK7, PDK4, PLB1, PRTG, RASAL3, RGS2, RMND5A, RO60, SLC30A1, SOCS6, SSTR4, STK35, STK4, TRIO, USP31, XK, ZFP36L1
Column: oncotarget-06-11547-s001.pdf-8-Upregulated
Caption: changes of these genes, which detected by quantitative RT-PCR, was similar with microarray analysis (**Supplementary Figure S1**)

Paper: PMC4484475
